Source: Rummagene, which extracts columns of genes from supplementary tables. Genes are given as human symbols even where the study used another organism, and not in the table's order.

Genes (11): ACTB CCR5 CXCL10 CXCL8 H4C6 IL10 IL1B JUN SELL TLR9 VEGFA
Column: Table_1.doc-0-Gene_Symbol
Caption: β-actin, using the 2-ΔΔCt method. The primer sequences were derived from PrimerBank (https://pga.mgh.harvard.edu/primerbank/) ( **Table SI**)  Click here for additional data file

Genes (35): ACTL6A BRD8 CCR2 CCR5 CD1A CD1D CMPK2 CXCL10 CXCR6 DAXX DDX60 EGR1 FASLG H1-5 H2AC7 H3C3 H3C7 H3C8 H4C1 H4C13 H4C2 H4C6 HLA-C IFI44L IL6R IRF2 ISG15 PARP1 PLSCR1 RNASEL RSAD2 RTP4 SELL TLR9 WDR77
Column: fcimb-11-821828.nxml--Name
Caption: a variety of sub-networks were obtained, and two new networks were created, in which **2**  Results of Degree Centrality and MCODE analysis of down-regulated characteristic genesCXCL10SELLTLR9CCR5HIST1H4FCCR2FASLGISG15CD1DPARP1RSAD2HIST1H2ADDAXXHIST1H4AHIST1H4LHIST1H4BCXCR6HIST1H3CHIST1H3GHIST1H3FHLA-CWDR77HIST1H1BACTL6AIFI44LRTP4IL6RDDX60CMPK2BRD8RNASELPLSCR1CD1AIRF2EGR1

Paper: PMC8851474
